Paper: PMC11511671
Source: Rummagene, which extracts columns of genes from supplementary tables. Genes are given as human symbols even where the study used another organism, and not in the table's order.

Column: CTM2-14-e70069-s003.docx-3-Gene_Symbol
Genes (161): ACER2, ACKR4, ADGRF1, ADGRG6, ADH1C, ADIRF, AGR2, AGR3, AKR1B10, ALB, ANKRD22, AP1S3, APOA2, APOBEC1, APOC1, B3GNT7, BCL2L14, BEX2, BHLHE41, C1orf116, C9orf152, CA2, CAPN8, CBS, CCL20, CD24, CD55, CDH1, CDH17, CDKN2A, CDS1, CEACAM1, CEACAM5, CEACAM6, CEP15, CKMT1A, CLDN7, CMBL, CRIP1, CST1, CT45A8, CT83, CTSE, CYP2C18, CYP2S1, CYP3A5, DAZ4, DEPDC7, DSC2, DSG2, ELAPOR1, ENPP5, ETNK1, F2RL1, F5, FABP1, FCGBP, FGG, FOLR1, FXYD3, GALNT3, GALNT7, GATA4, GMDS, GSDME, GSKIP, HMGCS2, HSD17B2, HSPA4L, HYAL1, IGF2BP3, IL1B, IL1R2, IL20RA, INSM1, IQGAP2, ITGB6, KCNK1, KLK10, KRT19, KRT23, LAMA3, LGALS4, LRRC31, LYZ, MACC1, MAGEA2, MAGEA3, MAGEA6, MAP7D2, MECOM, MEP1A, MGLL, MLF1, MLPH, MSMB, MUC2, MUC4, MYO5B, NMU, NMUR2, NPNT, NR5A2, ONECUT2, PCDH7, PCDHA1, PCK1, PIP5K1B, PLEK2, POF1B, POU2AF1, PPP1R36, PROM1, PSPH, PTGER4, PTK6, QPRT, RASEF, RASSF6, REG1A, REG4, RFX6, RPS4Y1, S100A14, SAA2, SDR16C5, SGPP2, SIAE, SLC1A1, SLC27A2, SLC28A2, SLC39A8, SLC4A4, SLC6A20, SOSTDC1, SPINK4, SSX4B, ST6GALNAC1, STYK1, SULT1C2, TACSTD2, TCIM, TFAP2A, TFF1, TFF2, TFF3, TGM2, TM4SF4, TPD52, TSPAN1, TSPYL5, UGT1A3, UPK1B, VILL, VNN1, VSIG1, XK, ZBTB10, ZBTB7C, ZC3H12C, ZG16B
